Paper: PMC4318628
Source: Rummagene, which extracts columns of genes from supplementary tables. Genes are given as human symbols even where the study used another organism, and not in the table's order.

Column: v1.xml-Table_1-SCI_Level
Genes (6): C2 C3 C4A C5 C6 C7
